Source: Rummagene, which extracts columns of genes from supplementary tables. Genes are given as human symbols even where the study used another organism, and not in the table's order.

Genes (1046): COL28A1, IST1, PPIC, MASP2, CETP, ABCA12, ANXA3, MINPP1, NCR3LG1, COL5A2, SERPINI1, MCAM, GNS, JUP, WFDC2, FAM234A, CILP, GGT6, TPI1, PRTN3, PLXNB2, RAC1, ADAMTSL3, SGSH, SH3BGRL3, HSPA1A, NUDT1, KRT1, THBS1, MMP7, GPNMB, THBS2, CMBL, PRDX5, LYVE1, EFNA5, MDH1, RHOA, LRRC15, KRT10, DLK2, PRNP, UBA1, DEFB1, CDC42, EFEMP2, HEXA, CFI, SPOCK2, ITIH2, HMCN1, PCDHA7, PGA3, KLK1, KRT13, GGACT, BTNL3, CD276, GLB1, CFH, CD177, PSMA6, NECTIN1, HABP2, CD7, SERPINB6, DDT, MYH9, CLEC14A, CSF1R, KRT9, SLC2A5, CCN3, MUC5B, KRT2, GOT1, EPS8, FBLN7, KRT86, TNFRSF8, QPRT, ACVR1B, YWHAZ, QPCT, VTA1, ANXA7, SZT2, DLK1, H1-4, HP, ICOSLG, HYAL1, NTM, CTSH, BTD, EGF, CAT, PZP, F7, FTL, TPR, YWHAB, APOD, IDUA, H3-3A, B4GAT1, CD5L, TUBB4B, SERPINB12, CACNA2D1, IDH1, TWSG1, PSMA1, FSTL3, UPK2, GGT1, DDR2, ANXA4, SIRPB1, HSP90AA1, SPINT2, PGP, TFF2, CEACAM6, RHCG, ENPEP, CRISP1, FCGBP, IGF2, CFP, IGF2R, PAPPA2, COL4A2, PCK1, COL17A1, FLNC, EIF5A, SLITRK1, KLKB1, KIF12, LDLR, GSTP1, APP, FABP7, CDH19, CRYL1, EFNA1, SLURP1, LCN2, SMARCC2, COL1A2, NECTIN2, BST1, NECTIN4, TNXB, LGALS1, RASAL2, INTS10, LY6D, MT1G, CSTA, IL6ST, APOC3, IL1R2, GPRC5B, PTPRS, FGA, CFAP57, PRDX6, HEG1, MPO, COL4A5, OMD, CHL1, A1BG, LRRK1, ANG, SLC4A1, PDCD6IP, SCUBE2, PLXDC1, GAS1, APOA2, OAF, UMOD, MB, DNAH5, SPINK5, CD300A, ADGRF5, REG1B, S100A9, RGSL1, CTSD, C4A, NUCB1, TGM3, PCOLCE, GDI2, NQO2, SEMA5A, DPP4, ATP6V1E1, DNASE1, PKLR, KRT17, CD84, FABP4, SLC44A2, CP, RAB11A, ROBO4, UBE2O, PFN1, ACTG1, ADGRL1, AGA, ENPP2, GUSB, COL5A3, HSPB1, VTCN1, BFSP2, ATP1B1, HSPA5, ICAM2, PLA2G15, HPR, ANGPTL2, CHMP1A, ADAMTSL2, FABP3, EEF1A1, GPC3, FLG2, CD55, STOM, PRSS27, ROR1, OPCML, CEL, BPGM, FCN2, PON1, NEU1, GPRC5A, DDAH1, LGALS7, NIT2, SPP1, PSMB4, GAPDH, DDAH2, FETUB, C1orf116, RPTN, LCP1, PSCA, MPHOSPH9, SECTM1, BLVRB, KLK13, MRC2, BROX, HPRT1, PAPLN, NRCAM, SERPIND1, ANXA1, PROM2, CD163, LRP10, ACP2, PSAP, HSD3B2, GPRC5C, FHIP1A, CPN2, PLD3, SPRR2D, CFL1, PGK1, REG1A, PKM, S100A11, CRTAC1, KLK11, FABP5, PROS1, ENG, SPARCL1, CPN1, TPP1, NEGR1, NCKAP5, PGAM1, BGN, CD300C, CHODL, EPHB6, EPS8L1, ADIPOQ, ACAN, PTGR2, CRNN, SNCA, VPS39, GPT, MUC1, YME1L1, TALDO1, SDC4, EPPK1, H2BC5, HBA1, PGLYRP2, MGAT5, CD248, CFB, SULF2, KNG1, MSN, LRBA, HLA-A, HMCN2, LY6H, IGLL1, PSMB6, BPNT2, GLYAT, F12, HMGN2, ITGB1, VSTM2A, PRKCSH, CDH16, IL1RAP, PNP, PROM1, CD160, APOM, EDDM3B, SHISA7, SEMG2, CCN2, TNFRSF1A, CLSTN1, GM2A, GC, CNTN1, CENPF, KLK3, GNB1, CKB, H1-5, PROCR, OSMR, CILP2, SFN, CRB2, RIDA, CST3, A2M, SLURP2, CNTFR, DDR1, VPS37D, CTSG, TYRO3, TMEM25, FAH, UBE2V1, GPLD1, PLAU, CA2, CCNB3, RARRES1, UEVLD, ZNF736, PRKDC, A2ML1, ALDH9A1, SERPINC1, FCER2, TPM3, KRT6A, TNFRSF14, GRK6, LGALS3BP, MEGF8, GNAS, FOLR2, CFD, CTSA, OGFOD3, APOA1, CRISP3, CHD5, TGOLN2, SLC12A1, FLNB, ESAM, VWA1, SCPEP1, TSG101, SBSN, GTF2IRD2B, JAM3, LAIR2, RNASET2, NPHS2, NCAM1, PHF3, SERPINA3, PGC, FRRS1, COCH, SLC44A4, CANT1, ABCB10, PRSS8, SLC3A2, GALNT18, LCAT, MELTF, FZD4, FUCA1, SERPINB4, SHISA5, GSTA1, DNASE2, PIP, APOB, APCS, AZU1, PAEP, TKT, ARF3, MVB12A, TNR, RNF149, RBP4, PI16, MYH11, ATP6V1B1, HSP90B1, CCN1, PRG4, COL6A3, SPINK2, FGB, PPBP, QSOX1, CD14, COL15A1, PRG2, SERPINA10, CADM1, F13B, KRT14, GNB2, COL1A1, HSPG2, SLPI, FAM151A, GALM, LILRB1, STK38, DEFA1, LOC102724971, CDHR2, GLOD4, LRG1, BCHE, SUCO, GSTO1, FOLR1, H1-0, PRCP, CADM3, IGSF8, FREM2, SELENOP, PECAM1, SORD, PARK7, CADM2, LEAP2, CYCS, FAM3C, ALDOA, ESD, AOC1, ELFN1, HNMT, EFEMP1, ISLR, SDK1, MXRA8, ALAD, CAPN7, EIF6, SERPINB3, CHMP2B, NAPSA, MYDGF, APOC1, KIRREL1, F10, CSTB, PROZ, APOA4, EPCAM, GP6, SDCBP, ECM1, NUTF2, AMBP, BKGD, FCGR3B, C2, NGFR, SELENBP1, FBLN1, S100A4, CDH11, ALB, BAMBI, FGFR2, DDC, CD9, CAPG, PGLS, RNASE2, FBP2, CHMP5, COL14A1, IFI30, SOD3, CD44, LSAMP, AK1, RNASE1, PTGDS, FLNA, CDC5L, CTBS, CLU, HAPLN1, CNDP2, C1S, KRT16, LCN1, EPHB2, LYZ, IL10RB, PLXNA1, FBN1, CFHR2, AQP1, ENO1, GAS6, VTN, COL18A1, MANBA, C8A, ANPEP, NCCRP1, PPT2, MKI67, CDH2, CDA, PLAUR, HMGB1, SHBG, LAYN, APEH, NPC2, CDH1, MAST4, CEACAM8, CTSB, CXCL12, NDST1, CLMP, LDHB, BDH2, SERPINB13, KHK, AMY1A, HBB, CDHR5, VWF, NEO1, GAA, DCXR, LILRA5, CTHRC1, RBM10, C10orf88, NAGLU, ARHGDIB, COL6A1, C5, MST1, SERPINF1, LGALS3, CFAP54, C8B, RABGAP1L, TMPRSS2, CAST, GGH, BHMT, RNF13, ATRN, GSR, PEPD, MYO5B, FAT4, TIMP2, F9, CHMP2A, HGFAC, CD300LF, ADGRG4, FBP1, ABCB1, PVR, MATN3, EPHB4, SERPINB1, QDPR, C6, PTPRM, PACSIN3, CLPS, PGLYRP1, AXL, CKAP5, SERPINF2, GDF15, ATP6V1A, APOH, HRG, AMY2A, ASS1, FSTL1, MUC6, UBB, LAMC1, NID1, LCE3D, FARS2, COL3A1, PCNT, NPTN, SERPINA6, RAB5C, ARSB, S100A7, CELA3A, H2AC11, BTN2A1, LDHA, AZGP1, CTSZ, SERPINA1, VPS4A, UBE4A, PRSS2, HPX, TF, SORL1, HEXB, CEP152, VCP, SERPING1, ABHD14B, CLN5, HSPA8, GSTT1, CD63, GBP1, F11R, MAN2B1, COL11A2, BAZ1B, APOC2, F2, EMC10, CFHR3, EHD1, DMKN, TNC, GPC1, UCHL1, GPX3, RNASE3, ACTC1, ACY1, TUBA1C, PRDX2, CAMP, KLK10, IL1RN, MGAM, GSN, EZR, ABI3BP, PCDHGC3, BCAM, GPR180, APOE, FLOT2, KIAA0319L, LAMB1, PAM, TIMP1, NAGA, C11orf52, CTSL, AKR1A1, CST6, EPDR1, NECTIN3, HMBS, AMY2B, UBE2N, AHCTF1, GLG1, DAG1, TM7SF3, FBLN2, CDH6, DSC3, COL12A1, EFNB1, PTGFRN, ZFYVE1, GPC4, SHMT1, CPM, COL2A1, C1RL, ANXA11, ADAM9, PLS3, ACP3, CLEC3B, SELL, HBD, KRT33B, OSCAR, GCHFR, MPST, EPHA7, VCL, FLG, F11, EPHA10, C8G, PLA2G2A, JCHAIN, DPP7, BSG, PTPRJ, BMPR2, TNFRSF10C, ACO1, TMEM132A, ANXA6, HBG2, L1CAM, DSG2, IGFALS, GALNS, MAN2B2, SEMG1, ASAH1, AHNAK, H4C1, SOD1, H1-2, ORM2, PLXND1, APLP2, LUM, ITIH4, STOX2, LTBP3, CERS4, DNAH11, CPE, PDCD1LG2, CUBN, MECOM, DNTT, PTPRG, RPL11, ZNF33B, P4HB, TTN, PF4, ANXA5, HAL, CDH5, B3GNT2, STK25, IGFBP2, TGFBI, GPD1, HAMP, PSMD9, CADM4, LTF, EPHB3, HRNR, COL5A1, MYCBP2, EPS8L2, PTK7, KHSRP, EPHA4, PDCD6, ENDOD1, RAP1B, PRDX1, KRT4, CPVL, DNPH1, ARHGDIA, TTR, CD59, CD58, LTBP2, JAG1, SPRR1B, ITIH3, MME, C3, DNAAF1, THBD, AFM, MAN1A1, PEBP4, C1R, ACE2, ITFG1, FCGR3A, FGG, RDX, CDH13, IGFBP3, AHSG, RPL7A, GLA, LTBP1, S100A8, CD27, IL6R, CD300LG, TXN, XPNPEP2, VMO1, ZG16B, NID2, RARRES2, CD300E, CSF1, ATP6AP2, LGALS9, DPP6, DNAH6, SCGB1A1, ANTXR1, SLC12A3, DPEP1, LYPD3, ACY3, PLXDC2, COLEC12, FGL2, FMR1, OLFM4, SPINT1, ADAMTS1, VPS4B, PPT1, ST6GAL2, NHERF1, DCHS1, SERPINA4, DNER, SMPDL3A, CBR1, EXTL2, ACTN4, FBLN5, IGFBP6, IGFBP4, PODXL, PCDH1, CLIC1, GP1BA, SIRPB2, NHLRC3, COMP, TXNDC17, SUSD2, CTSC, VCAM1, TSPAN1, LMAN2, VNN1, PDGFRB, PCDH12, NME2, LRP2, LAMP1, ENPP7, MADCAM1, FAM186B, C9, IL18BP, SORT1, TKFC, OLR1, C4B, ALDOB, AGT, ACOT4, CFHR1, MMRN2, B4GALT1, AKR7A3, LASP1, HAVCR2, CNDP1, IL2RA, ROR2, PLG, SLC26A3, AKR1B1, ARSA, CLEC4G, MMP2, LILRB4, PHPT1, ADGRG1, RETN, MITD1, FLOT1, EEF2, LYPD6B, CSPG4, CNGB3, SAA4, GOLM1, PROC, AHCY, CCDC6, FAM3B, PLBD2, LBP, ELANE, LAIR1, SPINK1, UACA, PPIA, ICAM1, CASP14, MMP9, GBA1, FLRT2, CHMP1B, CAPS, CPQ, SAA1, DPT, MSMB, CDH15, CCDC141, ITIH1, KRT5, ALDH1A1, C7, GNAI2, SEL1L3, PDZK1, PEBP1, CA1, FUCA2, SEMA4B, VASN, PTGR1, ST6GAL1, THY1, SIRPA, CPB2, HMGB2, GSS, FN1, SMC1B, LTBP4, ECEL1, PIGR, CRYGD, DSG1, SERPINA5, COTL1, CAPZA2, WDSUB1, TNFRSF1B, PGD, TRHDE, CALR, HOXA10, ANXA2, FABP1, ORM1, S100A6, IGLL5, ALCAM, RNASE4, KLK6, GRN, DSP, AGRN, LAMP2, ACE, DSC2, PPIB, EPHA1, IGFBP7, ATRX, AQP2, SIAE, LRP1, SERPINA7, RTN4RL2, LPA, PTPRF, CHMP4B, CD33, B2M
Column: 41598_2025_5150_MOESM2_ESM.xlsx-2-peptide_TMT_uCR_normed-Supplemental_Tabel_1A_TMT_uCr_normalized_2-peptide_identifications; 41598_2025_5150_MOESM2_ESM.xlsx-after_K-means-clustering-Table_1B_K-means_clustered_and_normalized_protein_identifications; 41598_2025_5150_MOESM3_ESM.xlsx-2-peptide_TMT_uCR_normed-Urine_Total_Protein_mg_dL; 41598_2025_5150_MOESM3_ESM.xlsx-after_K-means-clustering-CLUSTER_Assignment

Genes (195): IGLL5, C4B, PGLS, H2BC5, C3, C2, BTN2A1, PDCD6IP, GLA, S100A9, LYVE1, IL6ST, COL4A2, SERPINF1, NDST1, CDHR5, AGT, CD9, PEBP1, CD27, AGA, SLC3A2, FOLR1, CD300A, SPINK1, HSPB1, DAG1, LYZ, PARK7, RETN, TF, MEGF8, EFNB1, S100A8, CTSA, MCAM, QSOX1, C5, SGSH, LEAP2, DSC2, GRN, MAN2B2, ITIH1, EIF6, ALDH1A1, SHBG, SIRPA, APOA1, LAMP2, CADM1, CDH11, CSPG4, FBN1, KRT5, FGG, SERPIND1, ZG16B, LBP, LY6D, FABP1, ITIH4, PGK1, CTSH, COTL1, GPRC5C, MT1G, HRG, GPX3, C9, ITIH3, ACVR1B, HSPA8, LAMP1, APOM, IGSF8, C6, VNN1, C7, LDHB, BHMT, NECTIN2, GSTP1, QPRT, CHMP1B, MMRN2, SELL, CEACAM8, FCGR3A, CFD, PON1, PLXDC2, HBD, SAA4, MUC1, GP6, LAIR1, MXRA8, SDCBP, CST6, PLAU, KRT14, SIAE, LCN2, TTR, CAT, APOA2, BLVRB, MADCAM1, LCN1, MDH1, B2M, SUSD2, TXN, AGRN, ANXA11, DNAAF1, NEGR1, ESAM, FAM3C, SDC4, AMY1A, OPCML, C1R, FGB, EPHB4, CD84, PRDX1, CHMP2A, SIRPB1, F2, COL18A1, C8G, SERPINB3, CEL, NTM, MME, SERPINA4, HAVCR2, HEXB, FCGR3B, MELTF, BCAM, KRT16, NECTIN1, PSCA, SERPINC1, IST1, ANTXR1, NAPSA, NPC2, CSTB, GUSB, REG1A, GC, BKGD, NEU1, LPA, GPRC5B, DPEP1, NUTF2, PRCP, APOE, PRSS8, VTN, CFH, LTF, ICOSLG, PSAP, DPT, ACAN, ITIH2, NHLRC3, DEFB1, HGFAC, ALDOA, DEFA1, EFEMP1, PFN1, CPM, C4A, FUCA1, CNDP1, ABHD14B, GGT1, GSTA1, ENO1, CTSB, C8A, APOA4, CA2, PTPRS, AHSG, SELENBP1, TPI1
Column: 41598_2025_5150_MOESM2_ESM.xlsx-log_filter_processed_data-Table_1C_Transformed_log10_and_processed_TMT_quantification; 41598_2025_5150_MOESM2_ESM.xlsx-PLSDA_VIPs-Table_1D_PLSDA_VIP_scores; 41598_2025_5150_MOESM3_ESM.xlsx-log_filter_processed_data-CLUSTER_assignment; 41598_2025_5150_MOESM3_ESM.xlsx-PLSDA_VIPs-Unnamed_0

Paper: PMC12393002
